Paper: PMC12596380
Gene lists read by software from the paper's tables and supplementary files (Rummagene). Names were converted to human gene symbols, whatever the organism studied; row order is not kept.

Column: 10753_2025_2270_MOESM1_ESM.docx-0-Genes
Genes (5): GAPDH HK2 LDHA PFKFB3 PKM
